Paper: PMC9209506 (part 2 of 2)
Gene lists read by software from the paper's tables and supplementary files (Rummagene). Names were converted to human gene symbols, whatever the organism studied; row order is not kept.

Column: 41421_2022_402_MOESM5_ESM.xlsx-Step2_regulonTargetsInfo-Table_S4_ASC_subpopulation-specific_regulons_and_their_targets_revealed_by_SCENIC_analysis
Caption: the four subpopulations of ASCs had distinct expression profiles (Fig. 3b and Supplementary Table **S3**)  Supplementary Table S4
Genes (27): FOXP1, FOXN3, JUND, CEBPB, KLF2, RELB, PRDM1, TF, JUNB, XBP1, IRF1, TCF7L2, SOX4, CEBPA, JUN, FOXO3, NFIL3, STAT2, TEAD1, TCF4, PPARG, FOS, ETS1, CREB3L1, KLF13, STAT1, ATF3

Column: 41421_2022_402_MOESM5_ESM.xlsx-Step2_regulonTargetsInfo-Unnamed_1
Caption: the four subpopulations of ASCs had distinct expression profiles (Fig. 3b and Supplementary Table **S3**)  Supplementary Table S4
Genes (955): ID4, FABP4, THBS1, MMP2, SH3PXD2B, FHL1, TDRD3, KCMF1, CYTH2, IRX2, ZNF436, HLA-F, IFIT2, CDC42EP4, KIAA1217, CDR2, MXRA8, APBB2, EIF2S3, UQCC4, AKAP13, EIF4A1, NET1, C14orf132, SP140L, CD55, CTSB, DSE, BCL6, STX5, ARHGDIB, SLC16A1, GNG11, FAM53C, NKG7, KLHL13, TNFSF12, ATF3, SLC38A2, ATF4, JADE1, COPB2, ECE1, RNF38, IFRD1, SLC35B3, POLR2A, TRIM22, ELL, VAMP5, STAT2, LRIG3, NFKB2, TMX1, CALU, CDC25B, NUMBL, COPS7A, PSME2, SHISA5, GPATCH4, KLF5, DDRGK1, ZDHHC4, AKT3, MTHFD2, RAD23A, BTG3, ACSL5, ADAMTS2, ZFAND5, B3GALNT1, CP, RAP1A, SP5, MORF4L2, ARMCX6, NFIL3, CKB, YWHAG, ASXL1, DCAF12, LTV1, FAM222B, RRAGC, MYO1E, OGFR, C19orf12, GFPT1, ITGB2, EHD4, MXD1, CSRP2, PLEKHO1, RANBP9, SCAMP2, EIF2AK3, WEE1, SEC61B, FAM76A, PTGS2, MEX3D, MAP1LC3A, PPP1R10, CDKN1C, IRF7, HELZ2, ACTN1, KLF7, TAF9B, OAF, JDP2, ZRANB1, THY1, CLSTN3, SHOX2, SCAF4, ACOT9, APOL2, CLEC2B, TSHZ1, ADGRA3, MEA1, SEPHS2, PRXL2A, PANX1, ERRFI1, LARP4, UPP1, GNB2, CDIPT, MARCKS, COL1A2, USP22, IER5, YIF1A, TRPS1, RBPMS, ARF4, FAM89B, SMPD1, METTL15, CSNK1D, MCL1, PDE4B, SMIM12, PPARG, KDELR3, SPRY4, SOX4, TMSB10, AMOTL2, GORASP2, TMEM108, TRIM25, ATP6V1E1, HECA, PLEKHA5, ZFX, APOL4, HMGCS1, VCP, PAK1IP1, CACNA1C, MED13L, KBTBD2, PDLIM7, ADAM17, KRT27, PTX3, ST3GAL5, PPP1R15A, SDF2L1, TIPARP, CBX7, MTSS1, SLC25A28, RAPH1, MYD88, PXDC1, SLC25A3, UBE2R2, HYCC1, MITF, ABR, RHOB, CD36, RNF138, POSTN, TMEM263, GADD45B, BID, LZTS2, IFIT1, PCBP2, PITPNC1, HNRNPF, LMO3, ABL2, TPST1, GEM, BTN3A1, PLK3, MT2A, SVBP, VMP1, ID1, JAM2, PHACTR2, IL32, CALR, NR4A2, YPEL2, AKAP1, COL5A2, TESK1, PLK2, OSMR, UBE2N, RABGAP1L, PHF20, ABCF1, SRPK2, TP53INP2, FMO4, RAB11A, LPL, FOSB, SLC41A1, DNPEP, WNT5A, B3GNT9, ADAMTS5, CD40, RARRES1, IL7R, BCLAF1, OTUD1, TCP11L2, GMPPA, CCL4, RNF114, TSPYL5, PRMT5, DYRK3, NRP2, THRB, HSPB6, CASP4, GSTA4, DCUN1D3, SMTN, LAPTM5, STK4, HSPA5, GET3, MAGED1, TMED2, FAM180A, SHC2, RIDA, CD69, NEK6, FOXRED2, SRP19, MDFIC, LITAF, RFTN2, MXRA7, RAB22A, IL15RA, FNDC3A, DRAM1, MMP14, MBD2, ACER3, IL34, CEBPB, IFI44, SNX10, APOLD1, DLGAP4, SAMD9, C1GALT1, NINJ1, GASK1B, ENTPD1, LY6E, SLC39A7, FEZ2, TEAD2, NABP1, MYC, LURAP1L, USP18, PABPC1, H2AZ1, IFIH1, ABLIM1, NAMPT, FLNC, BTN3A3, WDR86, TLR3, PPP1CC, ADA, CSRNP1, ST3GAL4, IFI35, JAK2, CYP1B1, RAB42, RBM4, HOXC10, KCTD1, HIVEP3, TNFAIP6, CCNL1, DNAJC25, PPP1R15B, TMEM9, DDX5, SRSF7, SLC19A3, UBE2D3, TNFRSF1B, HSPB8, CCND2, CRABP2, STING1, PPP2R5C, RPRD2, SPNS1, FOXN3, CNRIP1, PSMB8, NINJ2, FOSL2, SMAD6, ING1, SEMA3B, SMCO4, HERPUD1, IFI6, GNL2, C2CD2, ABHD5, SDK1, PIM1, DGKZ, IP6K2, CEP68, GLMP, PMP22, SH3KBP1, NEU1, ATOSA, JMJD1C, CDKN2C, SLC6A8, UBE2D1, SERTAD3, TUBB2A, BCL3, PTPRC, COQ10B, GLB1, ITPKC, BZW1, NANS, PTBP1, PTGR3, DKK2, TTC27, CCDC71L, TIA1, EIF2S1, PON2, NR4A1, LMF1, MIX23, MLXIP, PAPSS1, FBXO32, NASP, KANSL1L, AREG, GBP3, TGFB2, HOXC6, RSPO3, UBE2S, ACBD3, KLF4, IFI44L, PLXNA4, EBF1, THBS2, HNRNPL, MAFB, IL6, OSER1, APOL6, SAMD9L, RRAD, TBL2, JAM3, PEG3, LCP1, MEGF9, LACTB, SHFL, MXI1, CEBPD, GZF1, MNT, PLOD1, ALG2, HCFC1R1, INTS6, RHOU, MAGED2, SHC1, CD53, RNF115, LOX, HNRNPA0, UBALD2, WARS1, DDX3X, TRAF3IP2, STAT3, ARHGAP6, RNF19B, COL1A1, TNFAIP3, PDLIM3, NFKBIZ, DNAJB11, EGR2, DBN1, SGCE, ELF1, PARP14, RB1CC1, PLPP5, VGLL4, STRADA, TCF7, MAP2K1, NOD1, SBDS, COL3A1, CSNK1E, TFG, GABARAP, DUSP5, OAS3, ELK3, TRA2B, TPPP3, NAA15, FKBP5, NUB1, MAF1, TP53RK, C11orf96, EIF2AK2, TNIP1, APOL3, TMEM100, PBXIP1, DNAJC1, PDIA5, CPEB1, ZNF106, NR1H3, MANF, C2, FOXP2, ARSD, SERTAD1, SIAH1, MIDN, OAS1, CYCS, TP53, CELF2, RERE, VAMP8, RORA, ZBTB21, CREM, RNF130, PTH1R, ACTB, CDC42EP1, ATF7, TSC22D2, SGMS2, SVIL, SLC25A33, EPSTI1, PHF13, FOS, NIT1, ZFP36, PIN1, CTIF, PKN1, TAB2, BTN3A2, NMI, NFKBIA, FYN, CBX3, BIRC3, SLC25A25, CCND1, ALDH18A1, GDF15, RSRC1, TOPORS, ETF1, ULK1, TGIF1, SATB1, IFIT5, CTSS, KPNA4, SIGMAR1, CLIP3, GOLGA8B, DTX3L, MAP4K4, FBXO11, CYLD, HS2ST1, MSC, ASPSCR1, SH3D19, GBP1, ALPL, MID1IP1, FSCN1, FRMD6, GADD45A, MEIS2, PNRC1, EGR1, ANKRD10, TMEM140, STAM, ZC3H12A, EDNRB, IRF1, PRICKLE1, CTSZ, HILPDA, ARID5A, STMN1, LGALS9, ODC1, ETV1, ZFP36L2, NUDT4, SAR1A, GNAI2, TGFB3, IRS2, KCNJ15, FKBP11, ARIH1, CCNG2, KANSL1, HSPB1, BCL7B, YAP1, HERC5, PLAAT4, BCL2, ZNF622, TP53I3, MGAT1, AQP7, TXLNG, PLSCR1, CPD, PALMD, IRF2, CFAP20, POLR3D, BBC3, HIF1A, SNAP23, SP100, PLP1, GNL1, DNAJB4, AR, TMEM39A, PTPN2, HSPA12B, UST, MCF2L, CREB1, DTX4, HSPA2, BEX3, N4BP2L1, CD83, AFF1, SOCS3, MCRS1, ANK2, TRIB1, DCAF13, APP, AKNA, CCNH, CXCL2, ZBTB7A, ADM, IL13RA1, TNFSF13B, CH25H, LRRC59, ERAP1, CTSK, C11orf24, SMAP2, CGREF1, ZNF593, NFIX, MICAL3, SLC39A8, STX2, RBM8A, SRGN, ERN1, PPIF, ZBTB20, BTG2, GAA, ACVRL1, PIK3IP1, GBP4, OAS2, RPS6KA5, KIF13B, ELL2, TRIOBP, MAPK10, PEG10, ORAI1, EGFLAM, SPG21, SEMA4A, PSMB10, TSPAN9, STOML1, LSP1, TNFSF14, MX1, TSHZ2, MX2, TCEAL7, PAIP2, PCNP, PARP16, STAT1, COPG1, ARSA, RIGI, MTDH, MAFG, VEGFB, RIN2, MAN1B1, DDAH2, ARAP1, ASPA, MIDEAS, GBP2, EID3, JUP, ATF7IP, SESN2, DUSP2, MYL6, BCAS2, TP53INP1, MAP3K8, CSAD, APOL1, SOX9, RRAS, GSDMD, PRDM1, BAZ2B, P3H4, JUNB, RTN4, CALCOCO1, LDLR, CETN3, ARF1, RBM7, PML, STX7, KLF10, ANTXR1, ZNF580, SLC7A8, TTC39C, SEMA3A, CHL1, ZBED3, EIF1B, TLR4, VGLL3, RNF144A, PFKFB3, RALGPS2, SLC2A3, TNRC6B, ZDHHC9, UBL3, ADH5, RBBP6, FILIP1L, PAQR3, MAFF, PSME1, TIMP2, SASH1, POLR3G, TSC22D3, ACO1, LRP6, SDF4, AGPAT1, ADGRL2, SLC3A2, CCL2, BAG3, EPN1, SETMAR, PELI1, HEATR5A, BTG1, SEPTIN4, EEIG1, MYADM, PKN2, EIF4A3, BOC, CNTRL, SLC1A5, SPRY2, PDLIM2, KLHL24, TBC1D4, LASP1, ZBTB16, IFIT3, GOLT1B, KLF2, DNAJB9, SLC39A14, ERGIC3, SLC25A29, PDPN, GYPC, GMFG, CASP7, GTF2B, LBH, CAMK1, CTDNEP1, FKBP9, MTURN, GABARAPL1, METTL9, ADAR, ARHGDIA, TUBB, IVNS1ABP, BASP1, CLK1, MEX3B, ARF6, C11orf71, ERF, TAP2, TCEAL9, RGMA, RAB5A, RUNX1, P4HB, TRANK1, BNIP3L, KLF6, DUSP1, MRPS18A, SELENBP1, DYNLL2, TMED10, TAP1, LAP3, KDELR2, ISG15, BAZ1A, FKBP10, TRIM69, CYP7B1, QNG1, FAXDC2, ADAMTS12, TNFAIP2, CNOT2, EPC1, HELB, IFNGR1, SLC43A2, UBC, RBMS3, TUBA1A, NFIC, TPBG, H2AX, NCSTN, SNTB2, PHF11, GZMA, IFI16, HCST, LARP6, NOX4, CCL5, ARL5B, PTOV1, NR3C1, SEC24D, NDST1, SURF4, PCDH18, UGCG, FBXO42, TNFSF10, FAM120AOS, PPP1R1A, HOMER3, JUND, PDGFRB, DNAJA1, HNRNPC, SQSTM1, TCEAL8, NFKB1, PIM3, SNX9, CHI3L1, TNFSF9, PLAU, MMP27, EP300, TCEA3, BACH1, AKIRIN2, PDE4D, IRS1, MEST, SLC27A3, REL, TMEM132C, SREBF1, DIO3, DPY30, AKIRIN1, KCND2, XAF1, SPARC, PHACTR1, SGK1, PKDCC, YWHAH, UBE2L6, PDIA6, MDK, TSPAN6, PNPT1, CRISPLD2, GMPPB, DNAJB1, BET1, CHD1, CCDC107, ICAM1, SAP30, HSPB2, GSK3A, PHYH, PCOLCE, SLC20A1, VASH2, TMEM165, RIPK2, SAT1, PLXDC2, ADAMTS15, RND3, EIF1, ZC2HC1A, ACAP1, ACOX1, INSIG1, CTBP2, PARP9, FEM1C, JUN, PNO1, SRSF3, SP110, GNAI3, NHLRC2, PLCL2, CAPN1, ARHGAP24, TLE4, RNF146, MXD4, GPR183, CNP, ZDHHC24, SMAD7, PBX1, H3-3B, GALNT15, AGAP1, POLD4, MYO1B, PGM3, EPAS1, TAGLN, TMED3, CPNE1, MED26, DDX60, CCNI, HBP1, ZNF254, NFE2L2, ARL8A, IFITM3

Column: 41421_2022_402_MOESM8_ESM.xlsx-Sheet1-Table_S7_Results_of_node_centrality_comparisons_between_the_gene_regulatory_networks_of_the_ASCs_in_CASE_and_CTRL
Caption: were significantly upregulated (FDR q value < 0.05, GSEA; Fig. 4a and Supplementary Table **S6**)  Supplementary Table S7
Genes (1375): MAP3K8, ABCA6, TNNC2, PSME2, CHL1, WSB1, NFIX, CADM3, EMP1, PRKAG1, PNISR, RHOB, CLEC2B, NPY1R, UBE2L3, SSNA1, NDUFB7, COX8A, PKN2, PID1, SNX3, LMAN2, CALU, H2AJ, CDK13, ISG15, KDM2A, FIS1, SIVA1, CAV1, KMT2C, LOXL1, ARPC2, PSMA3, RAP1A, GFPT2, ACTR10, PHLDA1, PXDNL, S100A11, FABP5, CMTM8, LAPTM4A, LUM, MYL12B, SERPINA5, YBX3, C7, BLTP1, BCL6, WDR83OS, GNB2, IFTAP, COX5B, NDUFB2, TSC22D1, CD63, ANGPT1, SUMO1, MALSU1, GRN, NRIP1, TBX19, SUMO2, PRSS23, ATP5MC2, NDUFS6, PIN1, RRAGA, EWSR1, EEF1B2, ARL4C, NOTCH3, FAM13C, SETD2, VKORC1, EDIL3, SDC2, SFRP4, LIMS2, TMEM59, VAMP2, KLF10, NDUFS3, EPHX2, PSMB7, PSMD4, PLTP, CXCL14, LSM2, MAP7D3, COX6A1, ZNF385A, PSMC5, TLE5, CDS1, CORO1C, COL12A1, SSR3, CITED2, MORN4, OTULIN, SLC4A4, ZFAND5, EEF1D, TMEM208, TRAPPC6A, CLTA, PODN, FBP1, IFNGR1, PRICKLE1, PPP1R15B, CD81, CFLAR, CHPT1, NDUFB11, COL16A1, CCDC146, ATP6V1F, ZNF106, SNX7, CCT5, CAVIN3, C1R, STAT3, FHL2, VMP1, MOB4, ARHGEF26, S1PR3, APBB2, RABAC1, PMF1, FAM53C, MIDEAS, CKAP4, BOC, TPCN1, OLFML2A, OLFML3, METRNL, GDF10, RNH1, RBIS, VASH2, CELF1, PDGFA, CLIC1, ZFHX4, COMT, GASK1B, GPC4, HSD3B7, TMEM132C, SMURF2, C16orf89, GTF2H5, MT1E, PXN, HSPA12B, TIPARP, CIAO2B, MYL6, PRG4, H3-3B, NRDE2, FHL1, RBX1, SEMA3C, GPNMB, ASAP2, ZNF706, UBE2A, CTXN1, ZNF511, RAB7B, PRDX3, FXYD1, ITGA5, ABCA1, GSTM5, PAWR, TMBIM4, ADM, TRAPPC2L, ABHD14A, PSMA1, HMCN2, BMP7, DBI, MSRB2, ZNHIT3, BAG3, PCDH18, ELOB, LAMC1, COL6A3, LSM3, STON2, WASHC3, CCBE1, PPARG, VPS29, ATP5F1C, SELENOM, FBLN2, GLG1, ETFB, ERRFI1, ORAI3, CXCL12, HLA-A, TAF10, TMEM230, RBM3, SRSF5, GTF3C6, PSMA4, SERPINE2, GUK1, MXRA8, ARID1B, CINP, CEBPB, PLXNC1, DNM1, PRDX5, SNRPC, CDC42EP2, PRDX6, ZNF292, GAS1, SRP14, TAGLN, ADH5, VLDLR, TRMT112, NDUFA9, MT2A, MAP4K4, GPC3, BTG1, BPTF, MORF4L2, NDUFB10, CD83, CCN5, LUC7L3, RUNX1, TMEM126B, EXOSC7, VPS28, LRRC17, GALNT17, ATP5PD, COXFA4, CCNL1, CEBPD, FOSL2, AKR7A2, INHBB, ACSL3, DECR1, CIB1, BRD2, SLIT3, GAPDH, MSN, TPM2, PIM1, LETMD1, NFAT5, ABCA10, ATRAID, EGR1, CD24, PSMA7, ARGLU1, ANXA3, ZFPL1, NID2, GNG12, SPRY2, COX6C, FLNC, FEM1C, TMEM106C, UQCRH, CAP1, GTF2A2, ANGPTL5, TRIO, S100A16, PRKAG2, MGMT, NAA20, EMP3, MFAP2, ATXN10, SERPING1, TLNRD1, ZYX, NENF, SMG6, NDUFC2, CCDC80, NUPR1, JUNB, DDX17, RGS1, PSMC3, CCL2, TMEM176B, THBD, YWHAB, PSMC1, ITM2B, PLXND1, DAD1, ZBTB16, ADAMTS5, PFKFB3, FOXO3, TNFSF13B, NDUFB6, SRSF3, TRAPPC4, IGFBP7, LHFPL6, COL6A2, GLRX5, NDUFB4, CDC42BPB, FKBP5, MASP1, C12orf75, TIMP3, DKK1, WASF3, TNRC6B, PLEKHF1, VPS25, BAD, SNCG, CP, CREBBP, CYBA, NBL1, ACACB, SFRP2, IER5, PBDC1, ARLN, PDLIM7, SH2D4A, LEPR, MARCKS, NACA, PAMR1, NUBP2, SLC40A1, PDLIM1, SPTBN1, MIEN1, CCDC186, NOVA2, FZD8, ATP6V0E1, SOD1, NDUFAF3, CZIB, RHOQ, GOLGA4, JMJD1C, BCL7C, TRIM8, COPZ2, SLC1A3, LENG8, MGST1, MICOS10, COMMD1, CREBRF, GLIPR2, STUB1, EMILIN2, ZNF668, KLHL4, DCTN6, C1S, COX7C, ARPC3, NFKBIA, PLXDC1, PYGL, EPHX1, TSC22D2, DCN, WIPF1, PRICKLE2, TMEM219, MLF1, ATP5MC1, NEDD8, SELENOP, HP1BP3, MITF, ACKR3, TPM1, BMPER, SERPINF1, FGFR2, FOXN3, INMT, DPP4, PTHLH, PFN1, FAH, CALD1, NFIA, TAGLN2, ICAM1, MPG, LTBP1, HTRA3, SNTA1, LMOD1, RBMS1, NDUFB8, UBE2D3, IGFBP4, HDAC7, PCOLCE, IFI27, LSM5, TMED9, MEDAG, MLXIPL, RWDD1, PSD3, ATP5F1D, PTGER4, RFXANK, NFIL3, MXRA5, SNX2, PCOLCE2, FSTL1, INTS6, SLC25A25, HLA-DRB1, COL3A1, C1RL, PHPT1, USP33, MCL1, RBM25, GPSM2, SLC35B1, GNG11, OLFM2, SERF2, RACK1, LAMTOR4, PLXNA4, FBLN5, VCAM1, SECISBP2L, HRH1, BLVRB, CREBZF, MYOC, WNT2, PMVK, COX4I1, CDKN2B, PLCB1, MYL9, NR4A1, FMO1, RB1CC1, TIAM1, ELOC, YWHAQ, SPSB4, BMP8B, IGFBP3, KCNB2, FNDC1, CDO1, C6, DIP2A, TLE4, TMSB4X, CDKN1C, GADD45A, ZNHIT1, CPXM1, TAFA5, SOCS3, STAG2, PTBP1, SCAND1, VEGFC, GLT8D2, HLA-DRA, SPARC, COA3, EXOSC6, SFPQ, TRA2B, PLAC9, IER2, FTL, NNMT, POMP, MYDGF, POGZ, PKD2, FAM229B, NOP53, TNXB, BCAS2, ARL4D, KDM6B, RBM39, COL4A2, COPZ1, RNF187, SDCBP, BAZ2A, NAGLU, FAM133B, KCNAB1, SVEP1, HSBP1, FUS, PLAGL1, PSMD13, HSPG2, IL18, CLSTN2, NTM, ACTG1, NDUFA6, SETD7, BHLHE22, CCDC107, CHCHD10, ABL1, SRSF11, CNTFR, CMKLR2, MYCBP2, OSTC, HEG1, OST4, EBF2, UACA, TSPAN18, AGO3, SEC61B, C3, PPIA, CHCHD2, STX8, SSR4, ARPC1B, BICC1, EID1, FMOD, KLF9, PALLD, CD151, HTRA1, FBN1, EGR3, EMC7, CCN2, BTG2, KIAA1217, YBX1, DCTN2, FZD4, IL1B, ANTXR1, CFL1, SNRPD3, SSU72, EIF1, LGALS1, S100A13, SF3B6, KIF5B, CRIP1, ING1, RTRAF, S100A4, PPM1A, ZFP36, NDUFB3, CCL3, PIK3R1, VCAN, ZBTB38, DEFB1, CEMIP2, PTGFRN, ITIH5, SEMA4A, FNDC5, NDUFA5, TUBA1B, DCUN1D3, NCBP2AS2, TP53INP2, UAP1, ABCA9, DST, IFT43, IGBP1, RRAS2, GALNT16, PHB1, ZBTB20, JUND, FMO2, SREK1, IRF9, MYC, MAML2, AIF1L, TCF7L1, COPE, ACE, KRTCAP2, RNF150, ANKRD35, SLC25A33, NPEPPS, PPIC, SF3B5, CXCL2, TMEM150C, OGA, HAS1, PER2, BCLAF1, BDH2, NXPH3, IRF1, F3, RNF181, LRP6, S100A10, CD46, DEPP1, SPCS1, RAP1B, RUNX1T1, ISCU, MAFF, GGT5, TGFBR3, FNBP4, CDON, HPSE, LRP1, ZC3HAV1, FTH1, EEF2, COX7B, SAT1, GSTP1, PUM1, PDGFRA, ATP5PO, TPM4, MAP7D1, ZNF638, MEF2A, GSTA4, SSR2, UXT, LACTB, TUFM, C1orf122, MAFB, FAM13A, CTSK, PDPN, NTN4, TXNDC17, B2M, ALDH1A3, DIO3, ATP5PF, FOSB, OPTN, NPR1, SKIL, IGF1, LAMA2, SNAI2, CFD, HSPB6, TPRKB, SFRP1, ADAMTS2, GPX4, PTGIR, TMEM64, PSMG2, MICOS13, PDIA3, SERTAD1, WTAP, ANGPTL2, TMT1A, HIKESHI, KMT2A, EFHD1, DNAJA1, DLGAP4, DPYSL3, PLPP3, ABCA8, KRAS, TSC22D3, MGP, ATP5F1A, KRT10, C17orf58, ANKIB1, SRRM2, RAN, APOD, KLF3, ACVR2A, PDZD11, IGSF10, SUPT4H1, CD248, CALM1, FST, CYP26B1, LMCD1, DGUOK, C19orf53, AP1S1, HYI, MED8, YWHAH, CARHSP1, CDKN1A, DDOST, PRRX1, CIRBP, AFAP1L2, ABLIM1, PRR5L, NHERF2, ESD, SPSB1, SDF2, CREB5, CLEC3B, PSMB1, ADI1, NR1D1, VSIR, TTLL7, SNF8, UBB, TNFAIP6, JDP2, GHR, CMTM3, WARS1, CLEC11A, SLC25A6, COL4A1, HUNK, IFI16, ABL2, GPRC5A, CD36, IRF7, BDKRB2, IFT52, ABCA5, PPP1R14B, COL18A1, RC3H1, ZC2HC1A, RNF24, DUSP1, DYNLL1, SETBP1, TPGS1, MARF1, SRP9, DUSP5, TMEM179B, GLRX, CD302, TMEM50A, UQCR10, LGR4, CSRNP1, PSENEN, HEBP2, COPS8, CHD1, EDNRB, HELZ2, NDUFB5, NIPBL, MGST3, PRMT1, WNT10B, NDUFS4, UGCG, KCNE4, TES, NDN, NDUFA13, IDS, ERP29, SAMD1, CUEDC2, RAMP2, MIDN, SLC38A2, PRDX2, TPT1, FN1, C1QTNF3, HBB, NDUFA2, EIF3I, HBA2, STK32B, BIN1, AK6, SMARCE1, CCN1, BDP1, AFF1, MMP19, DPT, DCLK1, TMEM35A, HIGD2A, SVBP, AKAP9, WNT11, SON, SPRYD3, CD99, LIMD1, DACT2, CXCL8, SOCS1, RAB5C, CELF2, APRT, UFD1, ANOS1, PRR16, PTGDS, TRAPPC1, H2AX, ROCK1, CST3, TNRC6A, CAMKK2, IFI27L1, DHRS3, IFRD1, COL1A2, APOE, UTRN, RET, HNRNPH1, SYNC, ZMAT5, RIF1, PPP3CA, BAZ2B, TIMM10, KLF6, FBLN1, GRHPR, BST2, NHSL1, NT5E, CEBPA, FIBP, DCAF5, TRIR, RNF7, PI16, SPRY1, CTSL, RND3, VDAC1, RARRES2, NABP1, TUBA1A, CD44, ARMCX6, CNTN3, FIBIN, MCRIP1, GUCY1A2, SMC1A, PRDX4, MLXIP, THY1, PCSK6, FLNB, EPS8, ZFP36L1, IRAK3, CLTB, DOCK4, STEAP1, CCT7, MDH2, EZH1, DDAH2, PSMB6, MYL12A, RAB23, RGS16, PSAP, NPDC1, SEC61G, SHISA6, AP2S1, PDK4, DIAPH1, TMEM258, NDRG2, SUB1, COQ10B, PLK2, NRP1, EIF4A1, VWA1, NDUFAB1, BAG5, TBC1D5, STK17A, SLC5A3, WNT4, SEC11A, MDM4, HSD17B14, GOLGA8A, ADGRG2, PFDN5, EIF5A, GNAS, OSER1, OGN, UQCRFS1, STXBP6, BASP1, APOC1, ARID5A, TMSB10, COLEC12, MYG1, RER1, EMILIN1, LRRC8C, PRAF2, RASL11A, ELP6, POLR2K, PSMA2, MZT2B, BNC2, SAP18, CDA, MBNL1, IGFBP5, PPP1R1A, TMEM119, RNF213, SOD2, FOS, RASD1, NCOA1, COMMD4, VIM, SCPEP1, TMEM98, AEBP1, HLA-DQA2, NFIB, AMD1, C6orf132, DYNLT1, CKLF, COX6B1, EIF4A2, EGR2, EPHB3, GRINA, LGALS3BP, COL1A1, S100A6, PRDX1, MYLK, PSMB8, AP3S1, CTSD, MARCHF2, HELZ, MYO5B, ADAMTS6, VDAC3, QPRT, ADH1B, SLC2A3, CAPZB, PXDC1, SGCE, BUD31, NDUFA11, ANKRD11, EIF3K, HSP90AA1, NRBF2, PSME1, SMIM20, CAMK1D, VEGFA, ISM1, GSN, SSPN, ANTKMT, TXN, FCGRT, REV3L, EMP2, NR2F2, CENPX, TBC1D12, MACF1, PLK3, SRP19, DDIT4, ABHD5, GAS6, TSPAN4, TENM1, SLC19A2, METTL2B, TUBB6, AHNAK, FAM107B, PSMA5, CD70, AHCYL1, FNDC3B, MED31, SRSF9, HLA-E, SGK1, MAGED2, TSC1, CSRP1, CSTB, PGAM1, PEBP1, DPY30, APP, TIMP1, AGTRAP, XPNPEP2, PLEKHA6, IGFBP6, ATP5PB, ZEB2, APBB1IP, AFF4, RAB32, SPON1, ATP5IF1, PPP1R12B, IQSEC1, RRAS, SELENOS, DDX21, CPQ, NR1D2, NR2F1, SERPINE1, COPS6, DBN1, COL6A1, TLR4, UGDH, CTSF, LOXL2, FDPS, IAH1, SELENOF, PIGT, PPP1R10, DYNLRB1, ITGA11, PTH1R, CDH11, SFT2D2, GPR176, STIM1, CLTC, IFITM3, OSBPL1A, C1QBP, SMIM19, UBE2S, SEPTIN4, TAOK1, KPNA2, PDE1B, ELOF1, PMEPA1, HLF, ACOT13, SCARA5, EIF3E, AHNAK2, TRIOBP, MT1A, AKR1A1, CYP1B1, CD34, COMMD3, FGL2, TBCB, PPA1, STX4, NDUFV2, RAMAC, PSMD8, SMOC1, CCNL2, A2M, CFH, PPIB, BLOC1S1, MOB3B, GSC, OAZ1, BTF3, PTGFR, SH3PXD2B, BAG2, CHCHD1, NPM1, TNNT3, CDC123, SH3BGRL, DRAP1, UBC, IER3IP1, THBS1, PNRC1, CYGB, SPAG7, FABP3, MFAP4, ROBO3, EPSTI1, TXNIP, NEDD9, NABP2, CITED4, PCM1, OCIAD1, BRD4, EDF1, DCTN3, RBBP6, BRI3, MAP1LC3B, FKBP1A, TMEM109, ATP6V0B, H6PD, DDX5, KDELR2, GAS7, PALM, CNPY2, CNIH4, ANXA2, COL15A1, CD55, ILF2, SQSTM1, ECM2, MT1M, MAT2A, SRPX, ALDH2, SPCS2, ARID5B, TALDO1, NCOR2, TSPO, MPC2, EIF6, BEND6, MAN1A1, SRI, ORAI1, SPAG17, MPV17, CREG1, TMEM37, PROCR, PLEKHJ1, CAPS, SOD3, HNRNPF, ZKSCAN1, ADGRD1, ACTR2, GATAD2B, ARHGAP29, POLR2L, ATP5MC3, PARK7, KLF4, FABP4, ANG, SIRT1, CCDC71L, NTRK2, ACTB, ARF5, RAB2A, ATP5F1E, IL11RA, ADAMTS1, ARPC5, CAMK2N1, LMO4, ING4, LGALS3, IRS2, NDUFA1, EFEMP1, EMC2, PDE11A, GAP43, ATF3, C1QTNF2, PSMB3, ADAMTS16, COMMD10, GNB4, MFAP5, RBMS3, CREB3, CHD4, RBM6, ZNF207, PSME4, TMEM126A, NOP10, NUMA1, SNRPE, TPI1, CBR1, MDH1, EPB41L3, LDB2, JUN, GOLGB1, VCF2, MAP3K2, ITGB1, CTHRC1, NAMPT, TCF4, HINT1, ARF4, MBNL2, GADD45B, GTF3A, PLAT, RHOC, NUDT4, SKP1, SMIM14, NKTR, ATP5MF, NDFIP1, YLPM1, GFRA1, H3-3A, STC2, ABCG1, BANF1, PER1, POLR2J, NBDY, PSMB5, BGN, VASN, PSMB2, RGS10, DDX3X, JTB, ATP8B4, OGT, ADAMTSL4, SP1, SSBP1, LRPAP1, SNRPB, IL6, CRYAB, TPPP3, ANXA4, UQCC2, LAMTOR5, TMEM176A, BSG, SAMHD1, TRIB1, DCTN1, NFKBIZ, DYNC2H1, CCDC51, GADD45GIP1, PDHB, STX10, NDUFA12, SCAPER, CHMP2A, GALNT12, UBTF, WSCD2, DNAJB1, ARRDC3, ENPP2, PPP1R15A, PKM, PSMC4, HIGD1A, STAG1, ZNF385B, ZFP36L2, PTGIS, SH3BGRL3, MYOF, PLEKHH2, ERH, PSMB9, PDGFC, POLR2G, RHOA, CTSH, FGF7, PRNP
